Paper: PMC10894237 (part 23 of 23)
Gene lists read by software from the paper's tables and supplementary files (Rummagene). Names were converted to human gene symbols, whatever the organism studied; row order is not kept.

Column: 41467_2024_45902_MOESM10_ESM.xlsx-Tab3_GSEA_GMT_Gene_Set-Unnamed_1009
Genes (11): GTSE1, JARID2, BAZ1B, SHISAL2A, SRSF2, UST, HS3ST3B1, ARSA, MVD, POLD3, RBM4B

Column: 41467_2024_45902_MOESM10_ESM.xlsx-Tab3_GSEA_GMT_Gene_Set-Unnamed_1010
Genes (11): NINJ1, PITX3, GUCY2D, POLE, NR2E1, SOX6, MVK, PPDPF, SRSF3, TRA2A, DTNBP1

Column: 41467_2024_45902_MOESM10_ESM.xlsx-Tab3_GSEA_GMT_Gene_Set-Unnamed_1011
Genes (10): MXRA7, DEK, CMTM1, PCID2, HSPB8, MAP3K3, POLE2, TRIM36, SGO2, CPA2

Column: 41467_2024_45902_MOESM10_ESM.xlsx-Tab3_GSEA_GMT_Gene_Set-Unnamed_1012
Genes (11): CMTM4, TRIM66, TRHDE, ID4, DCXR, POLG2, MYBBP1A, IGF1R, SH2B3, UNC5B, ARID5B

Column: 41467_2024_45902_MOESM10_ESM.xlsx-Tab3_GSEA_GMT_Gene_Set-Unnamed_1013
Genes (11): LGR5, THRA, PPP1R16A, MYBL2, CACNB2, ASB2, POLR1A, SH3GL3, CALCR, CDKAL1, OPA1

Column: 41467_2024_45902_MOESM10_ESM.xlsx-Tab3_GSEA_GMT_Gene_Set-Unnamed_1014
Genes (11): POLR1B, MYC, SHMT1, DACH2, MAGOHB, ZNF593, SIX1, PPP1CB, ZBTB48, DNAJC21, DCDC2

Column: 41467_2024_45902_MOESM10_ESM.xlsx-Tab3_GSEA_GMT_Gene_Set-Unnamed_1015
Genes (10): LGALS3, ANKRD9, POLR1C, ZNF3, H2AC6, GSTM3, GALNT18, NME3, MYCBP, C1orf56

Column: 41467_2024_45902_MOESM10_ESM.xlsx-Tab3_GSEA_GMT_Gene_Set-Unnamed_1016
Genes (10): RNF151, CDC7, POLR1E, ACKR3, MYO1H, NPIPB3, WDR41, RNF128, TPX2, SIPA1L1

Column: 41467_2024_45902_MOESM10_ESM.xlsx-Tab3_GSEA_GMT_Gene_Set-Unnamed_1017
Genes (10): TRIM27, SERPINE2, MZF1, UBR1, POLR2A, HOXD8, TEDC1, HCFC1R1, SIRPA, GLS2

Column: 41467_2024_45902_MOESM10_ESM.xlsx-Tab3_GSEA_GMT_Gene_Set-Unnamed_1018
Genes (11): CAST, COMTD1, IER3, ZNFX1, SKA1, POLR2B, MZT1, THADA, C2CD4A, DIP2A, FBLN7

Column: 41467_2024_45902_MOESM10_ESM.xlsx-Tab3_GSEA_GMT_Gene_Set-Unnamed_1019
Genes (11): HOXD3, GATA2, DDX39B, POLR2C, TRIM47, ZNF185, FBXW5, SKA2, HEMK2, ADAMTS18, FADS1

Column: 41467_2024_45902_MOESM10_ESM.xlsx-Tab3_GSEA_GMT_Gene_Set-Unnamed_1020
Genes (11): TRAF1, SKA3, GPSM3, KLF4, MYO18A, HMGB2, NAA15, GPX1, INSYN1, POLR2D, RNF128

Column: 41467_2024_45902_MOESM10_ESM.xlsx-Tab3_GSEA_GMT_Gene_Set-Unnamed_1021
Genes (11): POLR2E, PHPT1, SKP2, AQP5, TMEM109, NAA20, CKS1B, DDAH1, LEMD2, IL1RAP, GTF2H2

Column: 41467_2024_45902_MOESM10_ESM.xlsx-Tab3_GSEA_GMT_Gene_Set-Unnamed_1022
Genes (11): SREK1IP1, BARX2, H2AZ2, KRT19, AKIRIN2, EPB41, POLR2F, SNRPC, CLCN5, NAA25, SLAIN1

Column: 41467_2024_45902_MOESM10_ESM.xlsx-Tab3_GSEA_GMT_Gene_Set-Unnamed_1023
Genes (10): SLBP, ANK1, NAA35, COMP, POLR2I, DNLZ, CDX2, RPL10A, SHISA9, RPL39L

Column: 41467_2024_45902_MOESM10_ESM.xlsx-Tab3_GSEA_GMT_Gene_Set-Unnamed_1024
Genes (11): FAM163A, POLR2L, GJB2, MAPK14, KRT8, SLC16A1, MYBL1, RNF181, DENND3, NAA50, SPRY1

Column: 41467_2024_45902_MOESM10_ESM.xlsx-Tab3_GSEA_GMT_Gene_Set-Unnamed_1025
Genes (10): TPI1, ZFAND3, RNF7, COLEC12, CNPY4, POLR3A, NACA, SLC35D3, LRRN1, SLC17A7

Column: 41467_2024_45902_MOESM10_ESM.xlsx-Tab3_GSEA_GMT_Gene_Set-Unnamed_1026
Genes (10): DAAM2, ZNF493, NAE1, RFK, POLR3B, ROBO3, SLC19A1, RFWD3, ZNF517, CCL26

Column: 41467_2024_45902_MOESM10_ESM.xlsx-Tab3_GSEA_GMT_Gene_Set-Unnamed_1027
Genes (8): SLC5A5, NAF1, SLC1A3, POLR3C, EPHB3, ADAMTS15, OARD1, OAZ2

Column: 41467_2024_45902_MOESM10_ESM.xlsx-Tab3_GSEA_GMT_Gene_Set-Unnamed_1028
Genes (9): TRIM23, ISG20, NAGLU, BGLAP, MNX1, VEGFA, POLR3E, FOXD3, SLC1A4

Column: 41467_2024_45902_MOESM10_ESM.xlsx-Tab3_GSEA_GMT_Gene_Set-Unnamed_1029
Genes (9): ITM2C, DOK6, CDC5L, POLR3F, NBPF11, RORC, SLC1A5, LTBP3, NAPA

Column: 41467_2024_45902_MOESM10_ESM.xlsx-Tab3_GSEA_GMT_Gene_Set-Unnamed_1030
Genes (8): NAPG, EDEM1, MMUT, TTYH1, PSMB9, POLR3H, AGBL1, SLC20A1

Column: 41467_2024_45902_MOESM10_ESM.xlsx-Tab3_GSEA_GMT_Gene_Set-Unnamed_1031
Genes (9): TFAP2E, POLR3K, CIAO3, TCEAL6, SLC24A3, NID2, ACE, WNT7B, C6orf141

Column: 41467_2024_45902_MOESM10_ESM.xlsx-Tab3_GSEA_GMT_Gene_Set-Unnamed_1032
Genes (9): FBXO25, NARS1, TET2, POMP, NRN1, DHRS9, SLC25A14, TFAP2B, TRAF2

Column: 41467_2024_45902_MOESM10_ESM.xlsx-Tab3_GSEA_GMT_Gene_Set-Unnamed_1033
Genes (9): FADS3, HTRA1, NASP, OTP, AGRN, MCM3, POP4, SLC25A21, LMX1B

Column: 41467_2024_45902_MOESM10_ESM.xlsx-Tab3_GSEA_GMT_Gene_Set-Unnamed_1034
Genes (9): NEURL2, VAX1, RGS20, POP7, SLC25A32, EFHC1, NPTX1, NAT10, PAPPA2

Column: 41467_2024_45902_MOESM10_ESM.xlsx-Tab3_GSEA_GMT_Gene_Set-Unnamed_1035
Genes (9): SMAD9, ZDHHC6, NBAS, SIX3, ASCL1, TNFAIP8, SLC25A33, LRRC1, PPA1

Column: 41467_2024_45902_MOESM10_ESM.xlsx-Tab3_GSEA_GMT_Gene_Set-Unnamed_1036
Genes (9): ZMYM4, SLC8A3, PPA2, COL21A1, SLC29A1, NBEAL1, CMTM2, IRF2BPL, GPR180

Column: 41467_2024_45902_MOESM10_ESM.xlsx-Tab3_GSEA_GMT_Gene_Set-Unnamed_1037
Genes (8): NBPF11, ZNF407, PPAN, CA10, MYRF, LIPG, ADGRB3, DDIT3

Column: 41467_2024_45902_MOESM10_ESM.xlsx-Tab3_GSEA_GMT_Gene_Set-Unnamed_1038
Genes (9): STYK1, NBPF15, CLK3, HOXC4, PPAT, SLC30A5, FAM135A, ZNF24, BATF3

Column: 41467_2024_45902_MOESM10_ESM.xlsx-Tab3_GSEA_GMT_Gene_Set-Unnamed_1039
Genes (9): ZFR2, KCNQ5, NBPF3, PPP1R14C, MT1M, SLC35A3, FYN, PPIE, PRDX1

Column: 41467_2024_45902_MOESM10_ESM.xlsx-Tab3_GSEA_GMT_Gene_Set-Unnamed_1040
Genes (7): SLC35F2, PPIL1, TDRD10, CTCF, RGS10, NCAPD2, EEF1A1

Column: 41467_2024_45902_MOESM10_ESM.xlsx-Tab3_GSEA_GMT_Gene_Set-Unnamed_1041
Genes (7): ZNF75D, SLC35F3, NCAPD3, SENP6, OLFML2B, ARID2, PPIL2

Column: 41467_2024_45902_MOESM10_ESM.xlsx-Tab3_GSEA_GMT_Gene_Set-Unnamed_1042
Genes (7): NCAPG, MMP21, PPIL4, MSANTD2, BCKDHB, GPM6B, SLC37A4

Column: 41467_2024_45902_MOESM10_ESM.xlsx-Tab3_GSEA_GMT_Gene_Set-Unnamed_1043
Genes (6): SLC38A5, TBX20, TENT5A, PPME1, MMP17, NCAPG2

Column: 41467_2024_45902_MOESM10_ESM.xlsx-Tab3_GSEA_GMT_Gene_Set-Unnamed_1044
Genes (7): NCAPH, UBE3D, SLC3A2, ZMYND15, CHD4, WIPI2, PPP1CB

Column: 41467_2024_45902_MOESM10_ESM.xlsx-Tab3_GSEA_GMT_Gene_Set-Unnamed_1045
Genes (7): RING1, NCAPH2, PPP1R10, FRMD3, DENND2C, SLC43A3, ME1

Column: 41467_2024_45902_MOESM10_ESM.xlsx-Tab3_GSEA_GMT_Gene_Set-Unnamed_1046
Genes (7): TUB, NCBP1, PPP1R11, NT5E, MMP9, H2AC11, SLC5A6

Column: 41467_2024_45902_MOESM10_ESM.xlsx-Tab3_GSEA_GMT_Gene_Set-Unnamed_1047
Genes (7): C2CD4A, NCBP2, PPP1R15B, GDPD5, PM20D2, NANOS3, SLCO4A1

Column: 41467_2024_45902_MOESM10_ESM.xlsx-Tab3_GSEA_GMT_Gene_Set-Unnamed_1048
Genes (7): LPAR5, CASP8AP2, FERD3L, NCKAP1, SLFN11, PTGR3, PPP1R2

Column: 41467_2024_45902_MOESM10_ESM.xlsx-Tab3_GSEA_GMT_Gene_Set-Unnamed_1049
Genes (6): PPP1R7, NUCLEOLIN, FOXJ1, MAP3K7, ZDHHC11B, SMAD4

Column: 41467_2024_45902_MOESM10_ESM.xlsx-Tab3_GSEA_GMT_Gene_Set-Unnamed_1050
Genes (7): SMARCC1, NCOA4, CDH23, EPHA7, PPP1R8, ZNF37A, RBM4

Column: 41467_2024_45902_MOESM10_ESM.xlsx-Tab3_GSEA_GMT_Gene_Set-Unnamed_1051
Genes (7): PPP2CA, NDC1, NR4A1, NTRK2, MANEA, SMC2, UBE2QL1

Column: 41467_2024_45902_MOESM10_ESM.xlsx-Tab3_GSEA_GMT_Gene_Set-Unnamed_1052
Genes (7): XG, RNF152, UFL1, SMC3, PPP2R1A, NDC80, MAB21L1

Column: 41467_2024_45902_MOESM10_ESM.xlsx-Tab3_GSEA_GMT_Gene_Set-Unnamed_1053
Genes (7): MMS22L, SMC4, PRLHR, RNF144B, NDE1, ZNF708, PPP2R2A

Column: 41467_2024_45902_MOESM10_ESM.xlsx-Tab3_GSEA_GMT_Gene_Set-Unnamed_1054
Genes (6): CCNC, SMC6, APOBEC3B, PPP2R3C, H3C1, NSMCE3

Column: 41467_2024_45902_MOESM10_ESM.xlsx-Tab3_GSEA_GMT_Gene_Set-Unnamed_1055
Genes (7): TCEA3, ZNF215, PTPA, MIEF1, TRIM7, NDOR1, ASCC3

Column: 41467_2024_45902_MOESM10_ESM.xlsx-Tab3_GSEA_GMT_Gene_Set-Unnamed_1056
Genes (6): ZCRB1, PPP4C, H4C2, GRIK2, POLH, NDUFA11

Column: 41467_2024_45902_MOESM10_ESM.xlsx-Tab3_GSEA_GMT_Gene_Set-Unnamed_1057
Genes (7): SMPDL3A, PPP6C, NDUFA2, HACE1, SMYD4, TMEM65, HHATL

Column: 41467_2024_45902_MOESM10_ESM.xlsx-Tab3_GSEA_GMT_Gene_Set-Unnamed_1058
Genes (7): METTL24, ZKSCAN1, TRIM29, SNAPC5, NDUFA6, PPRC1, FIGLA

Column: 41467_2024_45902_MOESM10_ESM.xlsx-Tab3_GSEA_GMT_Gene_Set-Unnamed_1059
Genes (7): NDUFA8, SNAPIN, CDK19, HEY1, GOLGA7B, PPWD1, TET2

Column: 41467_2024_45902_MOESM10_ESM.xlsx-Tab3_GSEA_GMT_Gene_Set-Unnamed_1060
Genes (6): PRC1, TSLP, NDUFAB1, SNRNP27, LAMA4, PDLIM1

Column: 41467_2024_45902_MOESM10_ESM.xlsx-Tab3_GSEA_GMT_Gene_Set-Unnamed_1061
Genes (7): SLC10A4, ALB, PRCC, SNRNP40, FOXK2, FRK, NDUFAF3

Column: 41467_2024_45902_MOESM10_ESM.xlsx-Tab3_GSEA_GMT_Gene_Set-Unnamed_1062
Genes (6): NDUFAF7, SF1, SNRNP48, LONRF3, PRDM10, CEP85L

Column: 41467_2024_45902_MOESM10_ESM.xlsx-Tab3_GSEA_GMT_Gene_Set-Unnamed_1063
Genes (6): PTPN1, GJA1, NDUFB10, SNRPA, PREB, TLX2

Column: 41467_2024_45902_MOESM10_ESM.xlsx-Tab3_GSEA_GMT_Gene_Set-Unnamed_1064
Genes (7): SMPDL3A, GSC2, SNRPA1, ZDHHC21, PRELID1, NOCT, NDUFB3

Column: 41467_2024_45902_MOESM10_ESM.xlsx-Tab3_GSEA_GMT_Gene_Set-Unnamed_1065
Genes (6): CBFA2T3, NDUFB4, PRIM1, SNRPD1, ZBTB32, RNF217

Column: 41467_2024_45902_MOESM10_ESM.xlsx-Tab3_GSEA_GMT_Gene_Set-Unnamed_1066
Genes (6): SNRPF, THAP12, WTIP, NCOA7, NDUFB6, HAGH

Column: 41467_2024_45902_MOESM10_ESM.xlsx-Tab3_GSEA_GMT_Gene_Set-Unnamed_1067
Genes (6): PRMT1, NDUFB7, PTPRK, ENPP4, SNW1, RNF13

Column: 41467_2024_45902_MOESM10_ESM.xlsx-Tab3_GSEA_GMT_Gene_Set-Unnamed_1068
Genes (6): INAVA, PRMT5, ARHGAP18, HHIP, NDUFB8, SNX3

Column: 41467_2024_45902_MOESM10_ESM.xlsx-Tab3_GSEA_GMT_Gene_Set-Unnamed_1069
Genes (6): L3MBTL3, NDUFB9, PRPF18, DTX2, SOAT1, AFF1

Column: 41467_2024_45902_MOESM10_ESM.xlsx-Tab3_GSEA_GMT_Gene_Set-Unnamed_1070
Genes (6): NDUFS2, AKAP7, SORD, MCOLN2, PRPF19, LONRF1

Column: 41467_2024_45902_MOESM10_ESM.xlsx-Tab3_GSEA_GMT_Gene_Set-Unnamed_1071
Genes (6): NDUFS3, SOX2, RIGI, PRPF3, AHSG, ENPP1

Column: 41467_2024_45902_MOESM10_ESM.xlsx-Tab3_GSEA_GMT_Gene_Set-Unnamed_1072
Genes (6): ZRANB2, SPC25, NDUFS5, TBPL1, PRPF31, URB1

Column: 41467_2024_45902_MOESM10_ESM.xlsx-Tab3_GSEA_GMT_Gene_Set-Unnamed_1073
Genes (6): PRPF38A, TBC1D31, ADAMTSL1, HBS1L, SPOPL, NEDD1

Column: 41467_2024_45902_MOESM10_ESM.xlsx-Tab3_GSEA_GMT_Gene_Set-Unnamed_1074
Genes (6): CCNK, PRPF38B, MAP3K5, NEDD8, SPRED2, TRIM75

Column: 41467_2024_45902_MOESM10_ESM.xlsx-Tab3_GSEA_GMT_Gene_Set-Unnamed_1075
Genes (6): SQLE, PRPF39, NHSL1, TRIM43B, BRPF1, NELFA

Column: 41467_2024_45902_MOESM10_ESM.xlsx-Tab3_GSEA_GMT_Gene_Set-Unnamed_1076
Genes (6): SRD5A3, CITED2, NELFB, ZSWIM7, ITIH5, PRPF4

Column: 41467_2024_45902_MOESM10_ESM.xlsx-Tab3_GSEA_GMT_Gene_Set-Unnamed_1077
Genes (6): ANK3, PRPF40A, GATA3, VTA1, SRGAP2C, NELFCD

Column: 41467_2024_45902_MOESM10_ESM.xlsx-Tab3_GSEA_GMT_Gene_Set-Unnamed_1078
Genes (6): SRP54, PRP4K, NELFE, MT1A, CEBPA, UTRN

Column: 41467_2024_45902_MOESM10_ESM.xlsx-Tab3_GSEA_GMT_Gene_Set-Unnamed_1079
Genes (6): IFIH1, PRPF6, USP33, SRP72, NEMF, SYNE1

Column: 41467_2024_45902_MOESM10_ESM.xlsx-Tab3_GSEA_GMT_Gene_Set-Unnamed_1080
Genes (6): SHROOM2, BRPF1, SRPK2, PRPF8, RGS17, NFATC2IP

Column: 41467_2024_45902_MOESM10_ESM.xlsx-Tab3_GSEA_GMT_Gene_Set-Unnamed_1081
Genes (6): CPXM1, SRR, PSMA1, DAB2IP, CNKSR3, NFKBIE

Column: 41467_2024_45902_MOESM10_ESM.xlsx-Tab3_GSEA_GMT_Gene_Set-Unnamed_1082
Genes (6): SRRM1, FOXC1, RNF40, TFB1M, PSMA2, NFRKB

Column: 41467_2024_45902_MOESM10_ESM.xlsx-Tab3_GSEA_GMT_Gene_Set-Unnamed_1083
Genes (6): TULP4, PSMA3, MMP25, NFS1, SS18, IFIT1

Column: 41467_2024_45902_MOESM10_ESM.xlsx-Tab3_GSEA_GMT_Gene_Set-Unnamed_1084
Genes (6): FNTB, IGF2R, NFYB, SSH1, GLIS2, PSMA5

Column: 41467_2024_45902_MOESM10_ESM.xlsx-Tab3_GSEA_GMT_Gene_Set-Unnamed_1085
Genes (6): PSMA7, PRKN, NFYC, TRIM58, INTU, SSRP1

Column: 41467_2024_45902_MOESM10_ESM.xlsx-Tab3_GSEA_GMT_Gene_Set-Unnamed_1086
Genes (6): PSMB1, ZNF341, NHLRC2, RPS6KA2, ZSWIM1, SSX2

Column: 41467_2024_45902_MOESM10_ESM.xlsx-Tab3_GSEA_GMT_Gene_Set-Unnamed_1087
Genes (6): PSMB2, CA12, SSX2IP, NHP2, AFDN, LMO7

Column: 41467_2024_45902_MOESM10_ESM.xlsx-Tab3_GSEA_GMT_Gene_Set-Unnamed_1088
Genes (6): STAG1, PSMB3, RABIF, SNU13, HOXA11, WDR27

Column: 41467_2024_45902_MOESM10_ESM.xlsx-Tab3_GSEA_GMT_Gene_Set-Unnamed_1089
Genes (6): NSMCE1, NIFK, STAU2, ELOVL3, PSMB4, ERMARD

Column: 41467_2024_45902_MOESM10_ESM.xlsx-Tab3_GSEA_GMT_Gene_Set-Unnamed_1090
Genes (6): DNAAF5, STEAP1, NIP7, LHX6, PSMB5, ADAMTSL5

Column: 41467_2024_45902_MOESM10_ESM.xlsx-Tab3_GSEA_GMT_Gene_Set-Unnamed_1091
Genes (6): SOD3, PSMB6, NISCH, STEAP2, SUN1, ANGPT1

Column: 41467_2024_45902_MOESM10_ESM.xlsx-Tab3_GSEA_GMT_Gene_Set-Unnamed_1092
Genes (6): PSMB7, NLE1, STIP1, TRAIP, LYNX1, MICALL2

Column: 41467_2024_45902_MOESM10_ESM.xlsx-Tab3_GSEA_GMT_Gene_Set-Unnamed_1093
Genes (6): PSMC1, STK32B, CARD11, ABLIM2, NMD3, ZNF296

Column: 41467_2024_45902_MOESM10_ESM.xlsx-Tab3_GSEA_GMT_Gene_Set-Unnamed_1094
Genes (6): GLCCI1, PSMC3, STX18, TUT4, ZNF649, NMT1

Column: 41467_2024_45902_MOESM10_ESM.xlsx-Tab3_GSEA_GMT_Gene_Set-Unnamed_1095
Genes (6): MEGF6, PSMC4, NOB1, ETV1, SETDB2, SUCLA2

Column: 41467_2024_45902_MOESM10_ESM.xlsx-Tab3_GSEA_GMT_Gene_Set-Unnamed_1096
Genes (6): SUDS3, PSMC5, GOLGA8B, ANKMY2, LTN1, NOC2L

Column: 41467_2024_45902_MOESM10_ESM.xlsx-Tab3_GSEA_GMT_Gene_Set-Unnamed_1097
Genes (6): NOC3L, WNT4, PSMC6, SUGT1, ZCCHC2, BZW2

Column: 41467_2024_45902_MOESM10_ESM.xlsx-Tab3_GSEA_GMT_Gene_Set-Unnamed_1098
Genes (6): EN2, PSMD1, ZNF208, NOC4L, SUV39H1, TSPAN13

Column: 41467_2024_45902_MOESM10_ESM.xlsx-Tab3_GSEA_GMT_Gene_Set-Unnamed_1099
Genes (6): SUV39H2, PSMD11, DOP1A, MARCHF11, NOL10, AHR

Column: 41467_2024_45902_MOESM10_ESM.xlsx-Tab3_GSEA_GMT_Gene_Set-Unnamed_1100
Genes (6): FBXO34, SV2B, PSMD12, TRAF3, HDAC9, NOL11

Column: 41467_2024_45902_MOESM10_ESM.xlsx-Tab3_GSEA_GMT_Gene_Set-Unnamed_1101
Genes (6): MKRN2, NOL12, ERO1B, SVIP, PSMD13, CDCA7L

Column: 41467_2024_45902_MOESM10_ESM.xlsx-Tab3_GSEA_GMT_Gene_Set-Unnamed_1102
Genes (5): TOLLIP, SLC30A5, SYCP1, PSMD14, NOL6

Column: 41467_2024_45902_MOESM10_ESM.xlsx-Tab3_GSEA_GMT_Gene_Set-Unnamed_1103
Genes (6): PSMD2, ADRB2, NOL7, JAZF1, MTA1, SYN1

Column: 41467_2024_45902_MOESM10_ESM.xlsx-Tab3_GSEA_GMT_Gene_Set-Unnamed_1104
Genes (6): WDR47, SYNPR, NOL8, PSMD3, CHN2, RFPL4B

Column: 41467_2024_45902_MOESM10_ESM.xlsx-Tab3_GSEA_GMT_Gene_Set-Unnamed_1105
Genes (6): NOL9, BBS1, PSMD4, MDM4, TACC1, FKBP14

Column: 41467_2024_45902_MOESM10_ESM.xlsx-Tab3_GSEA_GMT_Gene_Set-Unnamed_1106
Genes (6): MYLIP, COL2A1, PLEKHA8, NOLC1, TACC3, PSMD6

Column: 41467_2024_45902_MOESM10_ESM.xlsx-Tab3_GSEA_GMT_Gene_Set-Unnamed_1107
Genes (6): AQP1, TAF1A, CHST15, NOM1, ESR2, PSMD7

Column: 41467_2024_45902_MOESM10_ESM.xlsx-Tab3_GSEA_GMT_Gene_Set-Unnamed_1108
Genes (5): TAF2, BBS9, NOMO3, S100A7, PSMD8

Column: 41467_2024_45902_MOESM10_ESM.xlsx-Tab3_GSEA_GMT_Gene_Set-Unnamed_1109
Genes (6): ARG2, BMPER, LONRF3, PSMF1, NOP10, TAF5

Column: 41467_2024_45902_MOESM10_ESM.xlsx-Tab3_GSEA_GMT_Gene_Set-Unnamed_1110
Genes (6): PSMG1, NOP14, TBCE, CGAS, ADAM8, SEPTIN7

Column: 41467_2024_45902_MOESM10_ESM.xlsx-Tab3_GSEA_GMT_Gene_Set-Unnamed_1111
Genes (5): PSMG2, MATCAP2, NOP16, TREM2, ZDHHC24

Column: 41467_2024_45902_MOESM10_ESM.xlsx-Tab3_GSEA_GMT_Gene_Set-Unnamed_1112
Genes (6): TCEA1, GLI3, PSMG4, NOP2, AR, ADRM1

Column: 41467_2024_45902_MOESM10_ESM.xlsx-Tab3_GSEA_GMT_Gene_Set-Unnamed_1113
Genes (6): ELOC, BAIAP3, UPP1, PSTK, PGLYRP2, NOP56

Column: 41467_2024_45902_MOESM10_ESM.xlsx-Tab3_GSEA_GMT_Gene_Set-Unnamed_1114
Genes (5): NOP58, EXO5, PRICKLE4, TCF19, PTAR1

Column: 41467_2024_45902_MOESM10_ESM.xlsx-Tab3_GSEA_GMT_Gene_Set-Unnamed_1115
Genes (5): UBR3, SDHAF1, TCP1, PTCD3, NOP9

Column: 41467_2024_45902_MOESM10_ESM.xlsx-Tab3_GSEA_GMT_Gene_Set-Unnamed_1116
Genes (6): PTMA, TEAD2, GPATCH2L, NOS1AP, AUTS2, UHRF2

Column: 41467_2024_45902_MOESM10_ESM.xlsx-Tab3_GSEA_GMT_Gene_Set-Unnamed_1117
Genes (5): PTP4A1, ZDHHC15, STX1A, GET4, TEAD4

Column: 41467_2024_45902_MOESM10_ESM.xlsx-Tab3_GSEA_GMT_Gene_Set-Unnamed_1118
Genes (6): PTPMT1, NPAT, EEA1, STYXL1, FGF13, TFAP2B

Column: 41467_2024_45902_MOESM10_ESM.xlsx-Tab3_GSEA_GMT_Gene_Set-Unnamed_1119
Genes (5): NPB, PTTG1, TFDP1, LMO7, PHTF2

Column: 41467_2024_45902_MOESM10_ESM.xlsx-Tab3_GSEA_GMT_Gene_Set-Unnamed_1120
Genes (6): SEMA3C, PUM1, LPXN, THAP1, NPEPPS, CLTCL1

Column: 41467_2024_45902_MOESM10_ESM.xlsx-Tab3_GSEA_GMT_Gene_Set-Unnamed_1121
Genes (6): ALYREF, TMEM52, NPIPA1, PWP1, PRKCG, CACNA2D1

Column: 41467_2024_45902_MOESM10_ESM.xlsx-Tab3_GSEA_GMT_Gene_Set-Unnamed_1122
Genes (6): SEMA3A, PHF1, PWP2, NPIPA5, THOP1, INTS15

Column: 41467_2024_45902_MOESM10_ESM.xlsx-Tab3_GSEA_GMT_Gene_Set-Unnamed_1123
Genes (6): KNG1, TYSND1, SEMA3D, THUMPD3, NPLOC4, PYROXD1

Column: 41467_2024_45902_MOESM10_ESM.xlsx-Tab3_GSEA_GMT_Gene_Set-Unnamed_1124
Genes (5): STEAP1, NPM1, TIMELESS, DACT1, RCHY1

Column: 41467_2024_45902_MOESM10_ESM.xlsx-Tab3_GSEA_GMT_Gene_Set-Unnamed_1125
Genes (6): STEAP2, ZNF12, ING2, NPM3, TIMP3, QRSL1

Column: 41467_2024_45902_MOESM10_ESM.xlsx-Tab3_GSEA_GMT_Gene_Set-Unnamed_1126
Genes (6): NR2C2AP, CDK14, RABGGTB, BRCA1, FRY, TIPIN

Column: 41467_2024_45902_MOESM10_ESM.xlsx-Tab3_GSEA_GMT_Gene_Set-Unnamed_1127
Genes (6): MTERF1, RAC1, TK1, GDF9, NRBP1, CA1

Column: 41467_2024_45902_MOESM10_ESM.xlsx-Tab3_GSEA_GMT_Gene_Set-Unnamed_1128
Genes (6): NRDE2, COL1A2, TOP3A, RACGAP1, PLEKHA7, TKT

Column: 41467_2024_45902_MOESM10_ESM.xlsx-Tab3_GSEA_GMT_Gene_Set-Unnamed_1129
Genes (6): MMP2, TLK1, RAD1, NRF1, AKAP7, PUS7

Column: 41467_2024_45902_MOESM10_ESM.xlsx-Tab3_GSEA_GMT_Gene_Set-Unnamed_1130
Genes (6): ATXN7L1, MME, TM9SF3, NSA2, KCNB1, RAD17

Column: 41467_2024_45902_MOESM10_ESM.xlsx-Tab3_GSEA_GMT_Gene_Set-Unnamed_1131
Genes (6): DPYS, NSF, RAD23B, GNMT, SYPL1, TMED2

Column: 41467_2024_45902_MOESM10_ESM.xlsx-Tab3_GSEA_GMT_Gene_Set-Unnamed_1132
Genes (6): KRT8, TMED5, RAD50, MMP24, NSL1, NAMPT

Column: 41467_2024_45902_MOESM10_ESM.xlsx-Tab3_GSEA_GMT_Gene_Set-Unnamed_1133
Genes (6): CCDC71L, THRB, CITED1, RAD51, NSMCE1, TMEM107

Column: 41467_2024_45902_MOESM10_ESM.xlsx-Tab3_GSEA_GMT_Gene_Set-Unnamed_1134
Genes (6): TMEM132B, PXN, DOK4, RAD51AP1, NSMCE2, LAMB1

Column: 41467_2024_45902_MOESM10_ESM.xlsx-Tab3_GSEA_GMT_Gene_Set-Unnamed_1135
Genes (5): NSUN4, LHX8, RAD51B, NRCAM, FAABTP

Column: 41467_2024_45902_MOESM10_ESM.xlsx-Tab3_GSEA_GMT_Gene_Set-Unnamed_1136
Genes (6): NUBP1, RAD51C, NEMP1, LIMD1, ANXA13, DNAJB9

Column: 41467_2024_45902_MOESM10_ESM.xlsx-Tab3_GSEA_GMT_Gene_Set-Unnamed_1137
Genes (6): LHX3, MDFIC, NUBP2, TMEM38B, FYCO1, RAE1

Column: 41467_2024_45902_MOESM10_ESM.xlsx-Tab3_GSEA_GMT_Gene_Set-Unnamed_1138
Genes (6): RAN, GATA5, NDC1, NUDC, TES, RNF17

Column: 41467_2024_45902_MOESM10_ESM.xlsx-Tab3_GSEA_GMT_Gene_Set-Unnamed_1139
Genes (6): RANBP2, CAV2, NUDCD3, TRIP4, LAMB4, RXYLT1

Column: 41467_2024_45902_MOESM10_ESM.xlsx-Tab3_GSEA_GMT_Gene_Set-Unnamed_1140
Genes (6): TMCC2, ZMIZ2, NUDT21, CAV1, TMEM70, RANBP3

Column: 41467_2024_45902_MOESM10_ESM.xlsx-Tab3_GSEA_GMT_Gene_Set-Unnamed_1141
Genes (6): TMEM71, CTTNBP2, APOBEC3F, RANGAP1, HMGB3, NUDT4

Column: 41467_2024_45902_MOESM10_ESM.xlsx-Tab3_GSEA_GMT_Gene_Set-Unnamed_1142
Genes (6): NAA38, TRIM24, NUF2, RAPGEF6, EMC6, ARHGEF17

Column: 41467_2024_45902_MOESM10_ESM.xlsx-Tab3_GSEA_GMT_Gene_Set-Unnamed_1143
Genes (6): TRIM17, TMEM97, RARS1, NRK, ING3, NUFIP1

Column: 41467_2024_45902_MOESM10_ESM.xlsx-Tab3_GSEA_GMT_Gene_Set-Unnamed_1144
Genes (6): GNG7, CSRP1, TMPO, NUMA1, FAM3C, RARS2

Column: 41467_2024_45902_MOESM10_ESM.xlsx-Tab3_GSEA_GMT_Gene_Set-Unnamed_1145
Genes (6): RBBP4, TRIM45, TMSB15A, CRYBG2, NUP107, FEZF1

Column: 41467_2024_45902_MOESM10_ESM.xlsx-Tab3_GSEA_GMT_Gene_Set-Unnamed_1146
Genes (6): LDB3, RBBP5, CADPS2, UCKL1, TMTC3, NUP133

Column: 41467_2024_45902_MOESM10_ESM.xlsx-Tab3_GSEA_GMT_Gene_Set-Unnamed_1147
Genes (6): TMX1, ZGPAT, TMEM229A, NR1I3, RBBP6, NUP153

Column: 41467_2024_45902_MOESM10_ESM.xlsx-Tab3_GSEA_GMT_Gene_Set-Unnamed_1148
Genes (6): ABCB1, PHF23, RBBP8, POT1, NUP155, TNFSF13B

Column: 41467_2024_45902_MOESM10_ESM.xlsx-Tab3_GSEA_GMT_Gene_Set-Unnamed_1149
Genes (6): TNS1, PRRT4, ELF4, RBM10, NUP160, MMP13

Column: 41467_2024_45902_MOESM10_ESM.xlsx-Tab3_GSEA_GMT_Gene_Set-Unnamed_1150
Genes (6): AHCYL2, TTF2, RBM12, DEAF1, TOMM22, NUP205

Column: 41467_2024_45902_MOESM10_ESM.xlsx-Tab3_GSEA_GMT_Gene_Set-Unnamed_1151
Genes (6): RBM14, TOP2A, CUL9, TMEM209, NUP214, ASH1L

Column: 41467_2024_45902_MOESM10_ESM.xlsx-Tab3_GSEA_GMT_Gene_Set-Unnamed_1152
Genes (5): KIAA0232, RNF5, NUP35, TOX2, RBM17

Column: 41467_2024_45902_MOESM10_ESM.xlsx-Tab3_GSEA_GMT_Gene_Set-Unnamed_1153
Genes (6): TPD52, ZNF195, RBM19, PTGR1, EXOC4, NUP43

Column: 41467_2024_45902_MOESM10_ESM.xlsx-Tab3_GSEA_GMT_Gene_Set-Unnamed_1154
Genes (6): CALD1, C19orf25, NUP54, RBM22, TPRKB, ZZEF1

Column: 41467_2024_45902_MOESM10_ESM.xlsx-Tab3_GSEA_GMT_Gene_Set-Unnamed_1155
Genes (6): POLR2L, TPX2, NUP62, CYREN, FGD3, RBM25

Column: 41467_2024_45902_MOESM10_ESM.xlsx-Tab3_GSEA_GMT_Gene_Set-Unnamed_1156
Genes (5): TMEM107, SHARPIN, RBM28, TRA2B, NUP85

Column: 41467_2024_45902_MOESM10_ESM.xlsx-Tab3_GSEA_GMT_Gene_Set-Unnamed_1157
Genes (6): RBM33, CDKN1A, TRAF3, CA3, NUP88, ARHGEF35

Column: 41467_2024_45902_MOESM10_ESM.xlsx-Tab3_GSEA_GMT_Gene_Set-Unnamed_1159
Genes (5): TRIB3, NUP98, RBM42, ARHGEF5, DFFA

Column: 41467_2024_45902_MOESM10_ESM.xlsx-Tab3_GSEA_GMT_Gene_Set-Unnamed_1160
Genes (5): TRIP13, CNTNAP2, CREB3L2, NUS1, RBM48

Column: 41467_2024_45902_MOESM10_ESM.xlsx-Tab3_GSEA_GMT_Gene_Set-Unnamed_1161
Genes (5): TRMT6, RBM8A, CUL1, NUTF2, FOXS1

Column: 41467_2024_45902_MOESM10_ESM.xlsx-Tab3_GSEA_GMT_Gene_Set-Unnamed_1163
Genes (5): TRNP1, REPIN1, RBMX2, MUC2, NXF1

Column: 41467_2024_45902_MOESM10_ESM.xlsx-Tab3_GSEA_GMT_Gene_Set-Unnamed_1164
Genes (5): TROAP, RBPJ, SLC4A2, STN1, ETNK1

Column: 41467_2024_45902_MOESM10_ESM.xlsx-Tab3_GSEA_GMT_Gene_Set-Unnamed_1165
Genes (5): ADAMTS7, TRPC4, RBX1, OGFOD1, XRCC2

Column: 41467_2024_45902_MOESM10_ESM.xlsx-Tab3_GSEA_GMT_Gene_Set-Unnamed_1166
Genes (5): DNAJB6, RCC1, LRRC37B, OIP5, TRPM4

Column: 41467_2024_45902_MOESM10_ESM.xlsx-Tab3_GSEA_GMT_Gene_Set-Unnamed_1167
Genes (5): NCAPG2, RCL1, OLFML3, CCDC117, TSEN15

Column: 41467_2024_45902_MOESM10_ESM.xlsx-Tab3_GSEA_GMT_Gene_Set-Unnamed_1168
Genes (5): OPA1, REV3L, MYOM2, MUC5AC, TSEN2

Column: 41467_2024_45902_MOESM10_ESM.xlsx-Tab3_GSEA_GMT_Gene_Set-Unnamed_1169
Genes (5): OR11H1, NRBP2, TSEN54, RFC1, MCPH1

Column: 41467_2024_45902_MOESM10_ESM.xlsx-Tab3_GSEA_GMT_Gene_Set-Unnamed_1170
Genes (5): OR1D2, RFC2, MFHAS1, CRISPLD2, TSN

Column: 41467_2024_45902_MOESM10_ESM.xlsx-Tab3_GSEA_GMT_Gene_Set-Unnamed_1171
Genes (5): TSR1, RFC3, OR1E2, ERI1, KCNQ1

Column: 41467_2024_45902_MOESM10_ESM.xlsx-Tab3_GSEA_GMT_Gene_Set-Unnamed_1172
Genes (5): TNKS, TTC33, OR2A1, RFC4, KCNG3

Column: 41467_2024_45902_MOESM10_ESM.xlsx-Tab3_GSEA_GMT_Gene_Set-Unnamed_1173
Genes (5): MTMR9, HPS6, RFC5, OR2A4, TTF1

Column: 41467_2024_45902_MOESM10_ESM.xlsx-Tab3_GSEA_GMT_Gene_Set-Unnamed_1174
Genes (5): OR2T29, TRMT9B, RFT1, FBXO44, TTF2

Column: 41467_2024_45902_MOESM10_ESM.xlsx-Tab3_GSEA_GMT_Gene_Set-Unnamed_1175
Genes (5): KLC3, OR2T5, DLC1, RFWD3, TTK
